Paper: PMC12354308
Source: Rummagene, which extracts columns of genes from supplementary tables. Genes are given as human symbols even where the study used another organism, and not in the table's order.

Column: 41551_2025_1376_MOESM4_ESM.xlsx-NanoString_K_BxN_by_P-Value-Name; 41551_2025_1376_MOESM4_ESM.xlsx-NanoString_K_BxN_by_P-Value-Name_1; 41551_2025_1376_MOESM4_ESM.xlsx-NanoString_K_BxN_by_Fold_Change-Name; 41551_2025_1376_MOESM4_ESM.xlsx-NanoString_K_BxN_by_Fold_Change-Name_1
Genes (71): TLR4, CFB, MYC, CXCL5, PLCB1, MAFK, C1QA, CD40, IFIT3, PTGS2, FOS, CCL7, BIRC2, ROCK2, IFIT1, CFD, IL1RAP, RHOA, ALOX12, MAPK14, IL1R1, BCL2L1, NFE2L2, TSLP, IRF7, IL18RAP, ITGB2, CCL24, MMP3, STAT3, TNFSF14, MASP1, CCR1, C3, PTGER4, C3AR1, TNFAIP3, C1S, RIPK2, FXYD2, ATF2, C2, NR3C1, PTGFR, HIF1A, PRKCB, CEBPB, ALOX5, PTGER3, TLR7, TRADD, IL1B, TREM2, MAPK3, TLR2, PLA2G4A, TYROBP, MYD88, RELB, HSPB1, MAPK8, MAP3K7, MAP2K4, CCL19, MAPK1, TGFB1, CD55, CCL8, C1QB, IFIT2, GNAS
